Gene lists read by software from the paper's tables and supplementary files (Rummagene). Names were converted to human gene symbols, whatever the organism studied; row order is not kept.

Genes (13): AR, CASP3, CYCS, ESR1, FOS, HIF1A, NCOA1, NCOA2, PGR, PPARG, PTGS2, RELA, VEGFA
Column: ECAM2020-8365603.nxml--Unnamed_0
Caption: of the active components and core genes with high mutual attraction is listed in **Table 3**  Molecular docking of core genes and active componentsCaspase-3ESR1FOSPTGS2VEGFA

Paper: PMC7790578
